Paper: PMC12056792
Source: Rummagene, which extracts columns of genes from supplementary tables. Genes are given as human symbols even where the study used another organism, and not in the table's order.

Column: mmc1.docx-4-id
Genes (421): A2ML1 AADACL2 ABCA12 ABCA8 ABCB11 ABCG2 ACSL6 ACTG2 ADAM12 ADCYAP1R1 ADH1B AFP AHSG AKAP4 AKR1C4 ALPI AMELX AMH ANGPTL7 ANXA10 APOA1 APOA4 APOB APOC3 AQP5 AQP8 ARHGAP40 ASB5 ASCL2 ASCL5 ATP1A2 B4GALNT2 BAAT BCHE BEST3 BEST4 BHLHA9 BMP3 C2CD4A C5orf46 C6orf15 C8orf74 CA1 CA2 CA4 CA7 CA9 CADM2 CADM3 CALB1 CALCA CALCB CALML5 CAMKV CASQ2 CBY2 CCDC198 CCN6 CCNP CD177 CDH19 CDH3 CEACAM20 CEACAM7 CEL CEMIP CGB5 CHAT CHGA CHRND CHST4 CIMIP1 CLCA4 CLDN1 CLDN18 CLDN2 CLDN8 CLEC2A CLEC3B CMTM5 CNN1 COL10A1 COL11A1 COMP CPNE7 CPO CRCT1 CREB3L3 CSAG1 CST1 CST2 CST4 CT83 CTAG2 CUBN CXCL17 CXCL5 CYP2W1 CYP3A4 DAO DCAF4L2 DDN DDX53 DHRS2 DHRS7C DKK4 DMBX1 DMRT1 DMRT3 DMRTA2 DPP6 DSC3 DSG3 DUSP9 ECRG4 ELF5 EN2 EPHA8 EPHX4 EPYC ERVV-2 ESM1 ETV4 FAM135B FAM180B FEZF1 FGF20 FGF3 FOLR1 FOXI3 FOXQ1 FRMPD4 G6PC1 GAD1 GATA4 GBX2 GCG GJB4 GJB5 GOLGA6L2 GPM6A GPR87 GRIN2D GSTA1 GSTA2 GUCA2A GUCA2B H1-4 H1-5 H2AC12 H2AC4 H2BC3 H3C2 H4C13 H4C2 H4C3 H4C4 HABP2 HBE1 HBZ HOXC12 HOXC13 HS3ST4 HS3ST6 HSD3B2 HTR2C IBSP IGF2 IGF2BP1 IGF2BP3 IGFL1 IGFL4 IL11 INHBA INSL4 INSL5 IRX5 IVL KCNJ13 KHDRBS2 KLC3 KLHL35 KLK10 KLK5 KLK6 KLK7 KLK8 KRT16 KRT17 KRT23 KRT24 KRT31 KRT32 KRT35 KRT37 KRT38 KRT5 KRT6A KRT6B KRT6C KRT75 KRT78 KRT80 KRT83 KRTAP13-2 KRTAP3-1 LARGE2 LCE1E LDB3 LEMD1 LGI1 LHX3 LIN28B LPO LY6D LY6G6D LY6G6F LYVE1 MAGEA1 MAGEA10 MAGEA11 MAGEA12 MAGEA3 MAGEA4 MAGEA6 MAGEA9 MAGEB17 MAGEB2 MAGEC1 MAGEC2 MAMDC2 MAPK15 MCIDAS MEP1B MGAM MMP1 MMP11 MMP13 MMP3 MMP7 MMP8 MORN5 MS4A10 MS4A12 MSMB MSX2 MT1M MT4 MUC15 MUC16 MUC21 MUC5AC MUC6 MUCL3 MYBPHL MYH11 MYOC NEUROG2 NGB NKD1 NKD2 NKX2-1 NMUR2 NOTUM NPC1L1 NPSR1 NPTX1 NPY2R NRXN1 NXPH1 NXPH4 OBP2B ONECUT3 ORM1 OTOP2 OTOP3 OTX1 PADI3 PAEP PAGE1 PAH PAX7 PCSK2 PDX1 PDZRN4 PGC PGLYRP3 PHOX2B PI16 PIWIL1 PKP1 PLA2G3 PLP1 PMP2 PNMA5 POU5F1B PPBP PPY PRB1 PRDM13 PRIMA1 PRKG2 PRR36 PRR9 PRSS1 PRSS22 PRSS33 PRSS56 PTF1A PYY RBFOX3 RERGL RP1 RPTN S100A2 S100A7 SAGE1 SALL4 SCARA5 SCGN SCN7A SCNN1B SCNN1G SEC14L4 SEMG2 SERPINA4 SERPINB13 SERPINB2 SERPINB3 SERPINB4 SERPINB7 SFRP1 SFTA2 SGCG SIM2 SLC10A2 SLC13A1 SLC13A3 SLC17A8 SLC22A11 SLC25A34 SLC26A2 SLC26A3 SLC26A9 SLC28A1 SLC2A2 SLC30A10 SLC35D3 SLC4A11 SLC4A4 SLC51A SLC51B SLC5A7 SLC6A19 SLCO1B1 SLCO1B3 SMKR1 SMYD1 SOHLH1 SOX1 SOX14 SP8 SP9 SPIB SPP1 SPRR1A SPRR1B SPRR2A SPRR2D SPRR2E SPRR2F SPRR3 SST SSTR5 STMN4 STPG4 STRA6 SYNM TACSTD2 TBX5 TCF24 TCN1 TCP11 TESC TEX11 TG TLX1 TLX3 TMEFF2 TMEM40 TMEM72 TMIGD1 TMPRSS11E TNNI3 TNNT1 TRIM29 TRIM71 TRIM72 TRPM6 TTC29 TYR UCN2 UGT1A8 UGT2B4 ULBP2 UNC93A UPK2 USP2 VEGFD VGLL1 VSTM2A VWA2 WNT2 WNT7B WT1 XAGE2 XKR4 ZG16 ZIC2 ZIC5 ZNF280A

Column: mmc1.docx-5-id
Genes (60): ABCG2 ADAM12 ADH1B AFP APOB CA9 CALCA CDH3 CEACAM7 CEMIP CHGA CLDN1 COL11A1 CT83 CXCL5 CYP3A4 ETV4 FGF3 GATA4 GCG HABP2 IGF2 IGF2BP1 IGF2BP3 IL11 KLK10 KLK6 KRT5 LYVE1 MAGEA1 MAGEA3 MAGEA4 MMP1 MMP11 MMP13 MMP3 MMP7 MSMB MUC16 MUC5AC MUC6 MYH11 NKX2-1 PHOX2B POU5F1B PRSS1 PYY S100A2 SERPINB2 SFRP1 SMKR1 SPP1 SST TACSTD2 TG TMEFF2 TYR VWA2 WNT2 WT1

Column: mmc1.docx-6-id
Genes (10): CEMIP COL11A1 CXCL5 IGF2 IL11 MMP11 MMP13 MMP3 MYH11 SFRP1
